Paper: PMC12714281
Gene lists read by software from the paper's tables and supplementary files (Rummagene). Names were converted to human gene symbols, whatever the organism studied; row order is not kept.

Column: pone.0339129.s012.xlsx-Sheet1-GeneSymbol
Genes (235): ABHD12, ACTG1, AIFM1, ALDH1A1, ALDH3A2, APOB, ARCN1, ARFGEF2, ASPH, ATM, ATP2A2, ATXN10, BRI3BP, BTAF1, BZW1, BZW2, CA12, CAND1, CASP14, CAV1, CAV2, CCPG1, CDK1, CIP2A, CKAP4, CLPTM1, CLTC, CNOT1, COG1, COG2, COG3, COG4, COG5, COG6, COG7, COG8, COPA, COPB1, COPB2, COPE, COPG1, COPG2, CSE1L, CUL4B, CYFIP1, CYP24A1, DARS1, DDOST, DDX5, DHCR7, DNAAF5, DNAJA1, EBP, EIF2B3, EIF2B4, EIF4A1, EMD, ENDOD1, EPRS1, ERLIN1, ERLIN2, EXOC1, EXOC5, EXOC6, EXOC7, FADS1, FADS2, FANCD2, FASTKD4, FLNA, FRYL, GBF1, GCN1, GEMIN4, HACD2, HACD3, HEATR1, HEATR5B, HNRNPA2B1, HOOK3, HSP90B1, HSPA5, IARS1, IMMT, INF2, IPO11, IPO4, IPO5, IPO7, IPO8, IPO9, KHDRBS1, KIF11, KPNA2, KPNB1, KRT6B, LRPPRC, MAP1B, MBOAT7, MMS19, MON2, MTCH2, MTOR, MVP, MYH9, MYL12A, MYL6, NCAPD2, NCAPG, NCDN, PFKFB3, PGAM5, PHB1, PHB2, PLSCR1, PPP2R1A, PPP6C, PRDX1, PRKDC, PRMT5, PTGES, RAN, RARS1, RELCH, RER1, RIF1, RMDN3, RNF170, RNF213, RNF26, RPL10, RPL10A, RPL11, RPL12, RPL13, RPL13A, RPL15, RPL17, RPL18, RPL18A, RPL23, RPL23A, RPL24, RPL27, RPL27A, RPL28, RPL30, RPL34, RPL4, RPL6, RPL7, RPL7A, RPL8, RPN1, RPN2, RPS11, RPS14, RPS16, RPS18, RPS2, RPS20, RPS23, RPS25, RPS27, RPS3, RPS3A, RPS4X, RPS5, RPS8, RPS9, RRP12, RTN4, SAAL1, SDCBP, SEC61A1, SEC62, SERPINB12, SF3B1, SF3B3, SLC25A1, SLC25A10, SLC25A11, SLC25A3, SLC25A5, SLC25A6, SLC35B2, SLC3A2, SLC7A5, SMC2, SMC4, SNX14, SOAT1, SPTLC1, SRSF3, SRSF6, STOM, STOML2, SURF4, SYMPK, TECR, TGM1, THADA, THEM6, TM9SF3, TMCO1, TMED10, TMEM109, TMEM214, TMEM245, TMEM33, TMEM43, TNPO1, TNPO3, TRAM1, TRIM21, TTC39C, TTI1, TTYH3, TUBA1B, TUBB4B, TUFM, UBA52, UFL1, USP9X, VAC14, VDAC1, VDAC2, XPO1, XPO5, XPO6, XPO7, XPOT, XRCC5, XRCC6, XRN2

Column: pone.0339129.s013.xlsx-Sheet2-GeneSymbol
Genes (161): ACTG1, ALDH3A2, APOB, ARFGEF2, ARG1, ATM, ATP2A2, BRI3BP, BZW1, CA12, CAND1, CAV1, CAV2, CCPG1, CKAP4, CLPTM1, CLTC, CNOT1, COG1, COG2, COG3, COG4, COG5, COG6, COG7, COG8, CSE1L, CYFIP1, DDX3X, DDX5, DHCR7, DSG1, EBP, EEF1A1, EIF2B4, EIF2B5, ENDOD1, ERLIN1, ERLIN2, EXOC1, EXOC5, EXOC6, EXOC7, FADS1, FANCD2, FASTKD4, FGB, FGG, FLNA, GCN1, H1-3, HEATR1, HNRNPF, HNRNPK, HNRNPU, HSPA5, IPO5, IPO8, IPO9, KHDRBS1, KIF11, KPNA2, KPNB1, LRPPRC, MAP1B, MBOAT7, MON2, MTOR, MVP, PHB1, PHB2, PPP2R1A, PPP6C, PRKDC, PRMT5, PSMD5, PTGES, RAN, RANBP2, RARS1, RIF1, RNF213, RNF26, RPL10, RPL10A, RPL13, RPL14, RPL18, RPL18A, RPL23, RPL27, RPL27A, RPL28, RPL3, RPL30, RPL4, RPL6, RPL7, RPL7A, RPL8, RPN1, RPS11, RPS18, RPS2, RPS20, RPS23, RPS25, RPS3, RPS3A, RPS4X, RPS5, RPS8, RPS9, RRP12, RTN4, SAAL1, SCYL2, SEC61A1, SEC62, SLC25A3, SLC25A5, SLC35B2, SLC3A2, SMC2, SMC4, SOAT1, STOM, SURF4, SYMPK, SYNE1, TECR, TGM1, THADA, THEM6, TMEM109, TMEM214, TMEM245, TMEM33, TMEM41B, TMEM43, TNPO1, TNPO2, TNPO3, TRAM1, TTC39C, TTI1, TTYH3, TUBGCP2, UBA52, UFL1, USP9X, VAC14, VDAC1, VDAC2, VPS51, XPO1, XPO4, XPO5, XPOT, XRCC5, XRCC6
